Paper: PMC8698474
Gene lists read by software from the paper's tables and supplementary files (Rummagene). Names were converted to human gene symbols, whatever the organism studied; row order is not kept.

Column: biology-10-01290.nxml--Substitutions
Genes (7): BRAF, CACNA1C, CTNNB1, EIF1AX, FLG, PRDM9, PRKAR1A

Column: biology-10-01290.nxml--Fusions
Genes (6): GNAQ, POLE, PTCH1, RAC1, SMARCA4, TERT

Column: biology-10-01290.nxml--Unnamed_3
Genes (6): ALK, FLG, MAP2K1, PRDM9, PRKAR1A, TERT
